Paper: PMC7180109
Gene lists read by software from the paper's tables and supplementary files (Rummagene). Names were converted to human gene symbols, whatever the organism studied; row order is not kept.

Column: v1.xml-Table_2A-Platelet_Transcript; v1.xml-Table_2B-Platelet_Transcript
Genes (10): IFI16, IFI44, IFI44L, IFIT1, IFIT2, IFIT3, IFIT5, IFITM3, OAS2, STAT1
